Source: Rummagene, which extracts columns of genes from supplementary tables. Genes are given as human symbols even where the study used another organism, and not in the table's order.

Genes (448): ABAT, ABCA1, ABCA12, ABCD3, ABCG2, ACE2, ACOT7, ACOX2, ACOXL, ACTA2, ADAM12, ADAM9, ADAP2, ADCY7, AFF3, AGER, AGPAT5, AIF1, ALDH4A1, ALDOA, ANGPTL2, ANKRD10, ANKRD37, ANTXR1, ANXA4, APLN, AQP1, ARHGEF16, ARHGEF4, ARID3A, ARNT2, ARRDC3, ASTE1, ATF3, ATP1A1, ATP2C2, BACH1, BCAR3, BCL6, BCORL1, BHLHE40, BIN2, BMAL1, BMX, BTG2, BTNL9, C1orf21, C4BPB, C8orf58, CA10, CA4, CADM3, CALM1, CASP1, CATSPER2, CCND2, CCR7, CCSAP, CDKN1B, CDO1, CEBPA, CETP, CFD, CFI, CGA, CGB3, CGB8, CHKA, CLC, CLDN1, CLDN16, CLIC4, CNNM4, COASY, COL17A1, COL2A1, COL4A5, CORO2A, CORO6, CSHL1, CSNK2A2, CST6, CTBP2, CTLA4, CX3CR1, CXCL1, CXCL10, CXCL14, CXCR6, CYB5R1, CYBB, CYP11A1, CYP2J2, CYSLTR1, CYTL1, DCP2, DDR1, DERL3, DIO2, DLX4, DLX5, DNAH11, DNM2, DRD4, DSP, DTNB, DUSP1, DUSP5, DYNC2I1, EBI3, EDNRB, EFHD1, EFNB1, EGFR, EGLN1, EGLN3, EIF4B, ELF3, ELL2, ENG, ENPP1, EPS8L1, ERGIC1, ERRFI1, EZR, F13A1, F2R, F8, FABP4, FAM120A, FAM120AOS, FAM184A, FANCE, FAP, FBN2, FBXL16, FBXO9, FCER1G, FCRLB, FGF7, FKBP2, FKBP5, FLNB, FLT1, FLVCR2, FMOD, FOLR2, FST, FSTL3, GADD45G, GALE, GALNT11, GAPDH, GASK1B, GATA3, GBA1, GCLM, GDPD3, GFOD2, GGCX, GH1, GLDN, GLIS3, GLRX, GM2A, GOT1, GPIHBP1, GPNMB, GPR155, GPT2, GPX3, GREM2, GRN, GSTA3, GUCA2A, H2AC6, HACL2, HADHA, HEXB, HIGD1B, HILPDA, HK2, HLA-E, HLF, HMGB3, HMOX1, HPCAL1, HSD17B1, HSPA1A, HTRA1, HTRA4, ICA1, ICAM1, IDE, IER3, IGFBP5, IGSF3, IGSF6, IGSF8, IL1RAP, IL2RG, IL33R, IL6R, INHA, INHBA, INSIG1, INSL4, IRS1, ITGA5, ITPR3, ITPRID2, JUP, KDM3A, KIAA1217, KIF2A, KIT, KL, KLF4, KLHL8, KLRD1, KRT15, KRT19, LAMA5, LCP1, LDHA, LEP, LEPROTL1, LGALS8, LHB, LIMCH1, LIMD1, LONRF1, LONRF2, LRG1, LRRC1, LSS, LTBP1, LTF, LYN, LYVE1, MAFF, MAN1C1, MAP1LC3C, MAPK8, MBD2, MCF2L, MFAP5, MFF, MID1, MME, MMP14, MMP15, MORC4, MRS2, MS4A15, MTA1, MTHFD1L, MTMR4, MTSS2, MXI1, MXRA5, MYO7B, MYOF, NBPF3, NCMAP, NDRG1, NEDD9, NEK11, NFIL3, NFKB1, NIM1K, NLRP2, NNAT, NOD2, NOS2, NOX4, NPNT, NRCAM, NRIP1, NT5E, NTF4, NUCB2, OBSCN, OCRL, OLFML3, OPRK1, P4HA1, PALLD, PAM, PAPPA2, PARP6, PCOLCE, PDCD4, PDE4D, PDLIM2, PFKP, PHYHIP, PIK3AP1, PIK3CB, PIK3R1, PJA1, PLAAT3, PLAC1, PLEKHA6, PLIN2, PLXNC1, PMEL, PNCK, PPARG, PPL, PPP1R16B, PREP, PREX1, PRKD3, PROCR, PROM1, PRRG1, PSG2, PSG3, PTGES3, PTPN3, PTPRD, PTPRU, QKI, QPCT, RAB15, RAB17, RAB25, RARRES2, RASEF, RASSF7, RCAN1, RDH13, REN, RFK, RFLNB, RIMS3, RPS17, S100A6, SASH1, SBSPON, SCARB1, SCD, SCN9A, SEC23A, SELP, SEMA4C, SERPINB9, SERPINE1, SFN, SFXN3, SH3BP5, SH3PXD2A, SH3TC2, SIGLEC6, SIPA1L1, SLAMF1, SLC11A1, SLC16A1, SLC16A10, SLC16A3, SLC1A1, SLC20A1, SLC23A2, SLC25A27, SLC25A35, SLC26A6, SLC2A1, SLC2A3, SLC35F2, SLC44A3, SLC6A8, SLC7A4, SLC9A3, SLCO2A1, SLCO2B1, SLCO4A1, SMARCA1, SMPDL3A, SOD1, SOD2, SPAG4, SPON1, SPP1, SPTLC3, SREBF1, SRI, SRPX2, ST8SIA4, STAT5A, STBD1, STC2, STEAP4, STK24, SULF1, SWAP70, SYDE1, SYNPO2L, SYT17, TAP1, TAPBP, TCF21, TECR, TESK2, TET3, THY1, TIAM1, TIMP1, TIMP3, TLCD5, TLR3, TM9SF2, TMEM139, TMEM141, TMEM168, TMEM176A, TMEM38B, TMEM45A, TNR, TPBG, TPI1, TPP1, TREM1, TRIM14, TRIM24, TRIM45, TRIP10, TRPV6, TYRO3, UBR1, VCAM1, VEGFA, VEGFC, VTCN1, VXN, WFDC1, WNT2, WWP2, YOD1, ZBTB20, ZC2HC1A, ZCCHC2, ZFAND5, ZNF114, ZNF117, ZNF175, ZNF554, ZNF555
Column: thnov11p5028s6.xlsx-Sheet2-Unnamed_10
Caption: Supplementary table 4  Click here for additional data file

Genes (86): ACOXL, ANKRD37, ARNT2, BHLHE40, BTNL9, C1orf21, C8orf58, CA10, CDCP1, CRHBP, DLX5, DRD4, DTNB, DUSP1, EDNRB, EFNB1, ERGIC1, FABP4, FCGR3A, FKBP5, FLNB, FLT1, FSTL3, GAPDH, GCLM, GP1BA, GPIHBP1, GPR155, GPT2, GPX3, HLA-DPA1, HLA-DQA1, HLA-DRA, HLA-DRB1, HLA-E, HPCAL1, HTRA4, IGFBP5, IGSF8, IL33R, IL4R, LDHA, LEP, LEPROTL1, LSS, MCF2L, MME, MMP14, MYO7B, NBPF3, NFIL3, NNAT, NNMT, NRCAM, P4HA1, PFKP, PLXNC1, PPP1R16B, PREP, PREX1, SASH1, SERPINE1, SH3PXD2A, SLC26A6, SLC2A3, SLC6A8, SMPDL3A, SOD2, SPAG4, STAT3, TAP1, THBS1, TIMP1, TLCD5, TMEM168, TMEM45A, TNFRSF1B, TPBG, TRIM14, TRIM45, VCAM1, VEGFA, VEGFC, ZBTB16, ZNF114, ZNF554
Column: thnov11p5028s6.xlsx-Sheet2-Unnamed_11
Caption: Supplementary table 4  Click here for additional data file

Genes (9): ABCG2, BHLHE40, DLX4, DPRX, FOXO3, HTRA4, NFE2L2, PGR, SPX
Column: thnov11p5028s11.xlsx-Sheet3-Table_S9_Tools_databases_and_primer_sequences
Caption: Supplementary table 9  Click here for additional data file

Genes (1028): ABCA1, ABCA12, ABITRAM, ABRACL, ACACB, ACAD8, ACKR1, ACOT4, ACOX2, ACOXL, ACP3, ACP6, ACSF2, ACSL1, ACTN1, ACTR3B, ACVR2B, ADAM9, ADAMTS3, ADAMTS4, ADAMTS7, ADAMTSL4, ADGRF5, ADGRL3, ADIPOR2, ADORA2A, AFAP1, AHDC1, AIDA, AIF1L, AK4, AKAP12, ALDH16A1, ALDOA, ALPP, AMN, AMOT, ANKFN1, ANKRD11, ANKRD37, ANKRD6, ANKRD9, ANP32E, AP3B2, AP5B1, AP5S1, APBA1, AQP1, ARB2A, ARHGAP28, ARHGAP31, ARHGAP45, ARHGEF10L, ARHGEF15, ARHGEF35, ARHGEF4, ARHGEF7, ARID3B, ARIH2, ARL16, ARL17A, ARL4A, ARL4C, ARLN, ARNT2, ARRDC3, ARSI, ARVCF, ASAP2, ASB4, ASNS, ASPG, ASTE1, ATF3, ATG4D, ATP1B1, ATP5MJ, ATP6V0E1, ATP9B, AVIL, B3GNT2, BACH1, BAD, BCAP31, BCCIP, BCL6, BCL6B, BCL9, BCORL1, BGN, BHLHE40, BICRA, BIN2, BLCAP, BMP2, BOLA1, BRAF, BST2, BTBD7, BTF3, BTNL9, BZW1, C11orf91, C12orf75, C15orf61, C16orf54, C1D, C1QTNF2, C1orf21, C22orf15, C22orf23, C8orf33, C8orf58, CA10, CA4, CABLES1, CACNA1A, CACYBP, CADM3, CADPS2, CALM1, CAMK2A, CAP2, CAPN14, CAPZA2, CARD10, CARNS1, CARS1, CATSPER2, CBX2, CCDC127, CCDC138, CCDC170, CCDC88C, CCNB1IP1, CCND3, CCNY, CCRL2, CCSAP, CD300LG, CD36, CD63, CDC42, CDC50B, CDKN1B, CDKN2B, CDR2, CEBPZOS, CENATAC, CEP83, CERS6, CES1, CES2, CETN3, CETP, CFD, CGA, CGB3, CGB5, CGB7, CGB8, CHAD, CHI3L2, CHLSN, CHMP4B, CIMAP3, CITED4, CKS2, CLDN6, CLEC7A, CLIC1, CLN5, CLTCL1, CNIH4, CNKSR3, CNNM4, COL17A1, COL27A1, COL8A2, CORO2A, CORO6, COX17, COX7A2, COX7C, CPLX1, CPNE8, CPOX, CRACD, CRHBP, CRNKL1, CSNK1E, CSRP2, CXCL10, CXCL14, CXXC1, CXorf38, CYB561A3, CYB5B, CYCS, CYP2J2, CYYR1, DACT2, DAD1, DBF4, DBI, DBP, DCAF10, DCP2, DCUN1D3, DDIT4L, DDR2, DDX51, DEAF1, DEDD, DEGS2, DENND1C, DEPDC5, DGKG, DIO2, DKK1, DLG3, DLX4, DLX5, DMP1, DNAJB6, DNM1, DNM2, DNMT3A, DOCK1, DOT1L, DPEP2, DPEP2NB, DPH3, DPP7, DPRX, DPY30, DPYD, DRC9, DRD4, DTNB, DUSP1, DUSP23, DUSP4, DUSP5, DUSP6, DYNC2I1, DYNLL1, EDEM2, EDNRB, EEPD1, EFHD1, EFNB1, EFNB2, EGLN1, EGLN3, EHD3, EIF1, EIF1B, EIF4B, EIF4E, EIF4EBP3, EIF4ENIF1, EIF4H, ELK1, ELL2, ELMO1, ELP3, EMP3, ENG, ENO1, ENPP1, ENTREP1, EPHB3, ERG, ERGIC1, ERO1A, ERP29, ERP44, ERRFI1, ERVH48-1, ESYT1, ETNK1, ETS1, EVPL, EXOSC5, EZR, F8, FABP4, FAM110D, FAM178B, FAM184A, FAM20B, FAM3B, FAT4, FBLN7, FBN2, FBXO9, FCGR3A, FCN3, FCRLB, FER1L5, FES, FGF12, FGFR1OP2, FKBP3, FKBP5, FLNB, FLRT3, FLT1, FLVCR2, FMO1, FNBP1L, FOSL1, FOXJ2, FRMD4A, FRRS1, FRZB, FSAF1, FSTL3, FURIN, FUT8, FUT9, FYN, FZD1, FZR1, GABRR1, GALNT2, GALNT3, GAPDH, GAS2L1, GAST, GATAD1, GBA1, GBE1, GBP1, GCH1, GCK, GCLM, GDI2, GDPD1, GDPD3, GGCX, GGT5, GIMAP6, GLA, GLRX3, GMNN, GNA14, GOSR1, GPIHBP1, GPLD1, GPNMB, GPR155, GPR17, GPR68, GPR78, GPR87, GPT2, GPX3, GRAMD1C, GRB14, GREM2, GRHL1, GRHL3, GRIA4, GRID2IP, GRIK4, GRK3, GSAP, GSTA3, GSTZ1, GTF2A2, GXYLT2, H2AZ1, H2BC4, HAAO, HACD2, HAP1, HARS2, HDAC5, HDHD5, HECTD3, HERPUD1, HEXB, HEY1, HILPDA, HINT3, HK2, HLA-E, HLF, HMGB2, HMOX1, HNRNPC, HPCAL1, HSBP1, HSD3B2, HSP90AB1, HSPA1A, HSPA1B, HSPA2, HSPH1, HTRA1, HTRA4, HYAL4, IDNK, IDUA, IER2, IFIT1, IFIT2, IFITM1, IFT70A, IGFBP5, IGSF21, IGSF6, IGSF8, IL32, IL33R, IMPA1, INHBA, IPMK, IRS2, ITGA10, ITGA2, ITGA5, ITM2A, ITPKB, ITPR3, JADE1, JHY, JPH2, JPT2, KANSL1L, KARS1, KATNIP, KBTBD8, KCNK1, KCTD17, KCTD9, KDM3A, KEAP1, KGD4, KHDRBS3, KIAA0753, KIAA1217, KIAA1549, KIAA1671, KIF17, KIT, KLC2, KLF11, KLF3, KLHDC9, KLLN, KLRG2, KMT2E, KMT5A, KRABD1, KRT17, KRT19, KYAT1, L1CAM, LAYN, LBH, LDHA, LDLR, LEP, LEPROTL1, LFNG, LHFPL2, LIMCH1, LIMD1, LIX1, LMAN2L, LMBR1L, LMBRD1, LMCD1, LONRF1, LOX, LOXHD1, LPAR6, LRFN4, LRG1, LRIG3, LRP3, LRRC1, LRRC32, LRRC8A, LRRC8D, LRRN3, LSS, LTF, LYAR, LYPLA2, LZTFL1, MAGOH, MAP1S, MAP3K8, MAP7D3, MAPK8IP2, MASP1, MBTPS2, MCF2L, MED21, MEF2A, MEGF6, MELTF, MERTK, METTL4, MFAP1, MFAP2, MFAP5, MFSD11, MFSD12, MGAT3, MGST2, MGST3, MIA2, MICAL3, MID1, MIEF2, MITD1, MLLT1, MLX, MME, MMP14, MND1, MOB3C, MORC4, MORF4L2, MOXD1, MPDU1, MRI1, MROH8, MRPL15, MRPL21, MRPS30, MRS2, MS4A15, MSRB1, MT2A, MTA1, MTHFD1L, MTHFD2, MTSS2, MTX1, MX1, MX2, MXRA5, MYCT1, MYO7B, MYO9A, MYOF, MZT1, NAALADL2, NACA, NANS, NAT1, NBPF3, NCEH1, NCMAP, NDFIP2, NDRG1, NDUFA1, NDUFA8, NDUFV2, NECAP2, NECTIN4, NEDD9, NEK11, NEK6, NEK8, NEURL1B, NFE2L2, NFIL3, NFYB, NIFK, NIPAL3, NKPD1, NME6, NMNAT2, NMT2, NMUR1, NNAT, NOB1, NOD1, NOTCH4, NOVA2, NOX4, NPC1, NPFFR2, NPM1, NPNT, NPR3, NQO2, NR1D2, NRCAM, NRIP1, NRK, NRXN2, NSD2, NSL1, NUCB2, OAS1, OAS2, OAS3, OCRL, OLFML3, OPRK1, OS9, OSR1, OSTC, OXER1, P2RY14, P3H2, P4HA1, PACS1, PADI1, PAPOLG, PAPPA2, PAQR3, PARD6B, PASK, PCDHAC2, PCDHGB4, PCGF3, PCLO, PDCD10, PDCD4, PDE3B, PDE6G, PDE9A, PDIA5, PDP2, PDZD7, PEA15, PEG3, PFDN6, PFKFB4, PFKP, PGAP6, PGBD2, PGK1, PHB1, PHETA1, PHF10, PHF5A, PIK3CB, PIK3R1, PINX1, PJA1, PKD1L2, PKM, PLA2G4A, PLAAT3, PLAAT4, PLAC8, PLCB1, PLCH2, PLEKHA2, PLEKHF1, PLEKHF2, PLEKHM3, PLIN2, PLLP, PLOD2, PLPP3, PLXDC1, PLXDC2, PLXNC1, PMS2, PNCK, PODNL1, PODXL, POLR2H, POMP, PON2, POU2F1, PPARG, PPARGC1B, PPIB, PPIL2, PPIL3, PPIL4, PPP1CC, PPP1R16B, PPP1R18, PPP1R1C, PPP1R3C, PPP2R5A, PRDX1, PRDX6, PREP, PREX1, PRKAB2, PRKCA, PRKD3, PROCA1, PROCR, PRR16, PRRG1, PRRT1B, PRX, PSME1, PSMG2, PTDSS2, PTGES3, PTPN12, PTPN13, PTPN18, PTPN3, PTPRQ, PTTG1IP, QPCT, RAB13, RAB15, RAB17, RAB8B, RAP1A, RAPGEF3, RAPSN, RARRES1, RARRES2, RASA2, RASAL1, RASEF, RASGRF2, RASL11B, RBFOX2, RCAN3, RCC1, RCOR1, RDH13, RELL1, RELT, REXO1, RFX1, RGS16, RGS3, RGS9, RHOD, RILPL2, RIMKLA, RIOK1, RIPPLY1, RMC1, RNF122, RNF125, RNF150, RNF170, RNF223, RP1, RPL12, RPL22, RPL22L1, RPL24, RPL31, RPL32, RPL34, RPL35, RPL36, RPL38, RPL5, RPL6, RPL7, RPS11, RPS13, RPS14, RPS16, RPS20, RPS24, RPS25, RPS6, RPS7, RSL24D1, RSPH14, RSPH6A, RUVBL2, S100A10, SACK1E, SAE1, SARAF, SASH1, SAT1, SAXO3, SBSPON, SCAF1, SCARB1, SCD, SCIN, SCOC, SDC3, SDK2, SEC11A, SEC14L1, SEC61G, SELENOK, SELENOO, SEMA4A, SEMA4C, SERPINB9, SERPINE1, SF3B6, SFXN3, SGPP2, SH3BP4, SH3BP5, SH3PXD2A, SHMT2, SIAE, SIGLEC6, SIX5, SLC16A14, SLC16A4, SLC16A5, SLC23A2, SLC25A19, SLC25A33, SLC26A11, SLC26A4, SLC26A6, SLC27A4, SLC28A1, SLC2A1, SLC2A3, SLC2A4RG, SLC2A8, SLC2A9, SLC38A3, SLC38A9, SLC39A14, SLC44A3, SLC4A11, SLC4A7, SLC60A1, SLC6A17, SLC6A8, SLCO2A1, SLCO4A1, SMARCA1, SMIM3, SMIM36, SMOC2, SMOX, SMPDL3A, SNAPC1, SNRPD2, SNRPE, SNRPF, SNX3, SNX33, SOX13, SOX15, SPAG4, SPARCL1, SPATA6L, SPATC1L, SPDYE3, SPEG, SPICE1, SPIN4, SPOCK2, SPON1, SPX, SRSF3, ST18, ST6GALNAC3, STAT2, STC2, STIM2, STK24, STMN1, STMN3, STON2, STRIP2, STX6, SV2B, SYDE1, SYNPO2L, SYPL2, SYS1, SYT1, SYT12, SYT17, SYTL1, TAF15, TAF1D, TBC1D22A, TCEAL1, TCEAL4, TCEAL9, TCF21, TCIM, TCN2, TDRP, TECTA, TENM4, TET3, TGM1, TGM3, THEM6, TIE1, TIMP1, TIMP3, TLCD5, TLE1, TLE6, TM2D2, TMCO1, TMEM107, TMEM132A, TMEM168, TMEM255B, TMEM258, TMEM259, TMEM273, TMEM38B, TMEM45A, TMIGD3, TMPO, TMPRSS11F, TMTC4, TMX1, TNFRSF10D, TNMD, TNR, TOP1MT, TP53I13, TP53TG5, TPBG, TPI1, TPM3, TPPP, TRAF3, TREM1, TREX2, TRIM14, TRIM40, TRIM45, TRIM56, TRIM62, TRIML2, TRIP4, TRMT112, TSLIG3C, TSPAN1, TSPAN13, TSPYL2, TSSK3, TTC1, TTC33, TTC39A, TUBB, TVP23A, TWNK, TXNL4B, UBA5, UBALD2, UBASH3B, UBE2B, UBE2D1, UBE2E1, UBE2K, UBE2L6, UBE2N, UBE2Z, UGCG, UGP2, ULK1, UNKL, UQCR10, UQCRH, USP18, USP27X, USP28, USP31, USP9X, VAMP2, VAT1, VCAM1, VEGFA, VEGFC, VIT, VPS25, VSIG10L, VSIR, VWA5A, WDR4, WHRN, WNK3, XAGE3, XK, XKR6, XPA, YAF2, YEATS2, YOD1, YPEL4, ZBTB20, ZDHHC24, ZDHHC9, ZFP36L1, ZFYVE21, ZMAT2, ZMYND8, ZNF106, ZNF114, ZNF195, ZNF319, ZNF329, ZNF362, ZNF414, ZNF441, ZNF462, ZNF467, ZNF500, ZNF517, ZNF554, ZNF555, ZNF662, ZNF76, ZNF771, ZNF778, ZNF787, ZNF791, ZNF827, ZNF830, ZNHIT3, ZPR1
Column: thnov11p5028s5.xlsx-Sheet2-Table_S3_Differentially_expressed_genes_DEGs
Caption: Supplementary table 3  Click here for additional data file

Genes (1028): ABCA1, ABCA12, ABITRAM, ABRACL, ACACB, ACAD8, ACKR1, ACOT4, ACOX2, ACOXL, ACP3, ACP6, ACSF2, ACSL1, ACTL10, ACTN1, ACTR3B, ACVR2B, ADAM9, ADAMTS3, ADAMTS4, ADAMTS7, ADAMTSL4, ADGRF5, ADGRL3, ADIPOR2, ADORA2A, AFAP1, AHDC1, AIDA, AIF1L, AK4, AKAP12, ALDH16A1, ALDOA, ALPP, AMN, AMOT, ANKFN1, ANKRD11, ANKRD37, ANKRD6, ANKRD9, ANP32E, AP3B2, AP5B1, AP5S1, APBA1, AQP1, ARB2A, ARHGAP28, ARHGAP31, ARHGAP45, ARHGEF10L, ARHGEF15, ARHGEF35, ARHGEF4, ARHGEF7, ARID3B, ARIH2, ARL16, ARL17A, ARL4A, ARL4C, ARLN, ARNT2, ARRDC3, ARSI, ARVCF, ASAP2, ASB4, ASNS, ASPG, ASTE1, ATF3, ATG4D, ATP1B1, ATP5MJ, ATP6V0E1, ATP9B, AVIL, B3GNT2, BACH1, BAD, BCAP31, BCCIP, BCL6, BCL6B, BCL9, BCORL1, BGN, BHLHE40, BICRA, BIN2, BLCAP, BMP2, BOLA1, BRAF, BST2, BTBD7, BTF3, BTNL9, BZW1, C11orf91, C12orf75, C15orf61, C16orf54, C1D, C1QTNF2, C1orf21, C22orf15, C22orf23, C8orf33, C8orf58, CA10, CA4, CABLES1, CACNA1A, CACYBP, CADM3, CADPS2, CALM1, CAMK2A, CAP2, CAPN14, CAPZA2, CARD10, CARNS1, CARS1, CATSPER2, CBX2, CCDC127, CCDC138, CCDC170, CCDC88C, CCNB1IP1, CCND3, CCNY, CCRL2, CCSAP, CD300LG, CD36, CD63, CDC42, CDC50B, CDKN1B, CDKN2B, CDR2, CEBPZOS, CENATAC, CEP83, CERS6, CES1, CES2, CETN3, CETP, CFD, CGA, CGB3, CGB5, CGB7, CGB8, CHAD, CHI3L2, CHLSN, CHMP4B, CHN2, CIMAP3, CITED4, CKS2, CLDN6, CLEC7A, CLIC1, CLN5, CLTCL1, CNIH4, CNKSR3, CNNM4, COL17A1, COL27A1, COL8A2, CORO2A, CORO6, COX17, COX7A2, COX7C, CPLX1, CPNE8, CPOX, CRACD, CRHBP, CRNKL1, CSNK1E, CSRP2, CXCL10, CXCL14, CXXC1, CXorf38, CYB561A3, CYB5B, CYCS, CYP2J2, CYYR1, DACT2, DAD1, DBF4, DBI, DBP, DCAF10, DCP2, DCUN1D3, DDIT4L, DDR2, DDX51, DEAF1, DEDD, DEGS2, DENND1C, DEPDC5, DGKG, DIO2, DKK1, DLG3, DLX4, DLX5, DMP1, DNAJB6, DNM1, DNM2, DNMT3A, DOCK1, DOT1L, DPEP2, DPEP2NB, DPH3, DPP7, DPRX, DPY30, DPYD, DRC9, DRD4, DTNB, DUSP1, DUSP23, DUSP4, DUSP5, DUSP6, DYNC2I1, DYNLL1, EDEM2, EDNRB, EEPD1, EFHD1, EFNB1, EFNB2, EGLN1, EGLN3, EHD3, EIF1, EIF1B, EIF4B, EIF4E, EIF4EBP3, EIF4ENIF1, EIF4H, ELK1, ELL2, ELMO1, ELP3, EMP3, ENG, ENO1, ENPP1, ENTREP1, EPHB3, ERG, ERGIC1, ERO1A, ERP29, ERP44, ERRFI1, ERVH48-1, ESYT1, ETNK1, ETS1, EVPL, EXOSC5, EZR, F8, FABP4, FAM110D, FAM178B, FAM184A, FAM20B, FAM3B, FAT4, FBLN7, FBN2, FBXO9, FCGR3A, FCN3, FCRLB, FER1L5, FES, FGF12, FGFR1OP2, FKBP3, FKBP5, FLNB, FLRT3, FLT1, FLVCR2, FMO1, FNBP1L, FOSL1, FOXJ2, FRMD4A, FRRS1, FRZB, FSAF1, FSTL3, FURIN, FUT8, FUT9, FYN, FZD1, FZR1, GABRR1, GALNT2, GALNT3, GAPDH, GAS2L1, GAST, GATAD1, GBA1, GBE1, GBP1, GCH1, GCK, GCLM, GDI2, GDPD1, GDPD3, GGCX, GGT5, GIMAP6, GLA, GLRX3, GMNN, GNA14, GOSR1, GPIHBP1, GPLD1, GPNMB, GPR155, GPR17, GPR68, GPR78, GPR87, GPT2, GPX3, GRAMD1C, GRB14, GREM2, GRHL1, GRHL3, GRIA4, GRID2IP, GRIK4, GRK3, GSAP, GSTA3, GSTZ1, GTF2A2, GXYLT2, H2AZ1, HAAO, HACD2, HAP1, HARS2, HDAC5, HDHD5, HECTD3, HERPUD1, HEXB, HEY1, HILPDA, HINT3, HK2, HLA-E, HLF, HMGB2, HMOX1, HNRNPC, HPCAL1, HSBP1, HSD3B2, HSP90AB1, HSPA1A, HSPA1B, HSPA2, HSPH1, HTRA1, HTRA4, HYAL4, IDNK, IDUA, IER2, IFIT1, IFIT2, IFITM1, IFT70A, IGFBP5, IGSF21, IGSF6, IGSF8, IL32, IL33R, IMPA1, INHBA, IPMK, IRS2, ITGA10, ITGA2, ITGA5, ITM2A, ITPKB, ITPR3, JADE1, JHY, JPH2, KANSL1L, KARS1, KATNIP, KBTBD8, KCNK1, KCTD17, KCTD9, KDM3A, KEAP1, KGD4, KHDRBS3, KIAA0753, KIAA1217, KIAA1549, KIAA1671, KIF17, KIT, KLC2, KLF11, KLF3, KLHDC9, KLLN, KLRG2, KMT2E, KMT5A, KRABD1, KRT17, KRT19, KYAT1, L1CAM, LAYN, LBH, LDHA, LDLR, LEP, LEPROTL1, LFNG, LHFPL2, LIMCH1, LIMD1, LIX1, LMAN2L, LMBR1L, LMBRD1, LMCD1, LONRF1, LOX, LOXHD1, LPAR6, LRFN4, LRG1, LRIG3, LRP3, LRRC1, LRRC32, LRRC8A, LRRC8D, LRRN3, LSS, LTF, LYAR, LYPLA2, LZTFL1, MAGOH, MAP1S, MAP3K8, MAP7D3, MAPK8IP2, MASP1, MBTPS2, MCF2L, MED21, MEF2A, MEGF6, MELTF, MERTK, METTL4, MFAP1, MFAP2, MFAP5, MFSD11, MFSD12, MGAT3, MGST2, MGST3, MIA2, MICAL3, MID1, MIEF2, MITD1, MLLT1, MLX, MME, MMP14, MND1, MOB3C, MORC4, MORF4L2, MOXD1, MPDU1, MRI1, MROH8, MRPL15, MRPL21, MRPS30, MRS2, MS4A15, MSRB1, MT-ND4L, MT2A, MTA1, MTHFD1L, MTHFD2, MTSS2, MTX1, MX1, MX2, MXRA5, MYCT1, MYO7B, MYO9A, MYOF, MZT1, NAALADL2, NACA, NANS, NAT1, NBPF3, NCEH1, NCMAP, NDFIP2, NDRG1, NDUFA1, NDUFA8, NDUFV2, NECAP2, NECTIN4, NEDD9, NEK11, NEK6, NEK8, NEURL1B, NFE2L2, NFIL3, NFYB, NIFK, NIPAL3, NKPD1, NME6, NMNAT2, NMT2, NMUR1, NNAT, NOB1, NOD1, NOTCH4, NOVA2, NOX4, NPC1, NPFFR2, NPM1, NPNT, NPR3, NQO2, NR1D2, NRCAM, NRIP1, NRK, NRXN2, NSD2, NSL1, NUCB2, OAS1, OAS2, OAS3, OCRL, OLFML3, OPRK1, OS9, OSR1, OSTC, OXER1, P2RY14, P3H2, P4HA1, PACS1, PADI1, PAPOLG, PAPPA2, PAQR3, PARD6B, PASK, PCDHAC2, PCDHGB4, PCGF3, PCLO, PDCD10, PDCD4, PDE3B, PDE6G, PDE9A, PDIA5, PDP2, PDZD7, PEA15, PEG3, PFDN6, PFKFB4, PFKP, PGAP6, PGBD2, PGK1, PHB1, PHETA1, PHF10, PHF5A, PIK3CB, PIK3R1, PINX1, PJA1, PKD1L2, PKM, PLA2G4A, PLAAT3, PLAAT4, PLAC8, PLCB1, PLCH2, PLEKHA2, PLEKHF1, PLEKHF2, PLEKHM3, PLIN2, PLLP, PLOD2, PLPP3, PLXDC1, PLXDC2, PLXNC1, PMS2, PNCK, PODNL1, PODXL, POLR2H, POMP, PON2, POU2F1, PPARG, PPARGC1B, PPIB, PPIL2, PPIL3, PPIL4, PPP1CC, PPP1R16B, PPP1R18, PPP1R1C, PPP1R3C, PPP2R5A, PRDX1, PRDX6, PREP, PREX1, PRKAB2, PRKCA, PRKD3, PROCA1, PROCR, PRR16, PRRG1, PRX, PSME1, PSMG2, PTDSS2, PTGES3, PTPN12, PTPN13, PTPN18, PTPN3, PTPRQ, PTTG1IP, QPCT, RAB13, RAB15, RAB17, RAB8B, RAP1A, RAPGEF3, RAPSN, RARRES1, RARRES2, RASA2, RASAL1, RASEF, RASGRF2, RASL11B, RBFOX2, RCAN3, RCC1, RCOR1, RDH13, RELL1, RELT, REXO1, RFX1, RGS16, RGS3, RGS9, RHOD, RILPL2, RIMKLA, RIOK1, RIPPLY1, RMC1, RNF122, RNF125, RNF150, RNF170, RNF223, RP1, RPL12, RPL22, RPL22L1, RPL24, RPL31, RPL32, RPL34, RPL35, RPL36, RPL38, RPL5, RPL6, RPL7, RPS11, RPS13, RPS14, RPS16, RPS20, RPS24, RPS25, RPS6, RPS7, RSL24D1, RSPH14, RSPH6A, RUVBL2, S100A10, SACK1E, SAE1, SARAF, SASH1, SAT1, SAXO3, SBSPON, SCAF1, SCARB1, SCD, SCIN, SCOC, SDC3, SDK2, SEC11A, SEC14L1, SEC61G, SELENOK, SELENOO, SEMA4A, SEMA4C, SERPINB9, SERPINE1, SF3B6, SFXN3, SGPP2, SH3BP4, SH3BP5, SH3PXD2A, SHMT2, SIAE, SIGLEC6, SIX5, SLC16A14, SLC16A4, SLC16A5, SLC23A2, SLC25A19, SLC25A33, SLC26A11, SLC26A4, SLC26A6, SLC27A4, SLC28A1, SLC2A1, SLC2A3, SLC2A4RG, SLC2A8, SLC2A9, SLC38A3, SLC38A9, SLC39A14, SLC44A3, SLC4A11, SLC4A7, SLC60A1, SLC6A17, SLC6A8, SLCO2A1, SLCO4A1, SMARCA1, SMIM3, SMOC2, SMOX, SMPDL3A, SNAPC1, SNRPD2, SNRPE, SNRPF, SNX3, SNX33, SOD2, SOX13, SOX15, SPAG4, SPARCL1, SPATA6L, SPATC1L, SPDYE3, SPEG, SPICE1, SPIN4, SPOCK2, SPON1, SPX, SRSF3, ST18, ST6GALNAC3, STAT2, STC2, STIM2, STK24, STMN1, STMN3, STON2, STRIP2, STX6, SV2B, SYDE1, SYNPO2L, SYPL2, SYS1, SYT1, SYT12, SYT17, SYTL1, TAF15, TAF1D, TAS2R14, TBC1D22A, TCEAL1, TCEAL4, TCEAL9, TCF21, TCIM, TCN2, TDRP, TECTA, TENM4, TET3, TGM1, TGM3, THEM6, TIE1, TIMP1, TIMP3, TLCD5, TLE1, TLE6, TM2D2, TMCO1, TMEM107, TMEM132A, TMEM168, TMEM255B, TMEM258, TMEM259, TMEM273, TMEM38B, TMEM45A, TMIGD3, TMPO, TMPRSS11F, TMTC4, TMX1, TNFRSF10D, TNMD, TNR, TOP1MT, TP53I13, TP53TG5, TPBG, TPI1, TPM3, TPPP, TRAF3, TREM1, TREX2, TRIM14, TRIM40, TRIM45, TRIM56, TRIM62, TRIML2, TRIP4, TRMT112, TSLIG3C, TSPAN1, TSPAN13, TSPYL2, TSSK3, TTC1, TTC33, TTC39A, TUBB, TVP23A, TXNL4B, UBA5, UBALD2, UBASH3B, UBE2B, UBE2D1, UBE2E1, UBE2K, UBE2L6, UBE2N, UBE2Z, UGCG, UGP2, ULK1, UNKL, UQCR10, UQCRH, USP18, USP27X, USP28, USP31, USP9X, VAMP2, VAT1, VCAM1, VEGFA, VEGFC, VIT, VPS25, VSIG10L, VSIR, VWA5A, WDR4, WHRN, WNK3, XAGE3, XK, XKR6, XPA, YAF2, YEATS2, YOD1, YPEL4, ZBTB20, ZDHHC24, ZDHHC9, ZFP36L1, ZFYVE21, ZMAT2, ZMYND8, ZNF106, ZNF114, ZNF195, ZNF319, ZNF329, ZNF362, ZNF414, ZNF441, ZNF462, ZNF467, ZNF500, ZNF517, ZNF554, ZNF555, ZNF662, ZNF76, ZNF771, ZNF778, ZNF787, ZNF791, ZNF827, ZNF830, ZNHIT3, ZPR1
Column: thnov11p5028s5.xlsx-Sheet2-Unnamed_1
Caption: Supplementary table 3  Click here for additional data file

Paper: PMC7978310 (part 4 of 6)
